Paper: PMC6357363
Gene lists read by software from the paper's tables and supplementary files (Rummagene). Names were converted to human gene symbols, whatever the organism studied; row order is not kept.

Column: 12920_2018_456_MOESM3_ESM.xlsx-Table_2-Ewing_Sarcoma
Caption: the most common loss (copy number deletion) was found in chromosomes 2, 10, and 1**3**  Comprehensive literature reviews were also conducted to collect gene CNV amplification and deletion that can be predictive of clinical outcome in three types of sarcoma from the PubMed repository. (XLSX 122 kb)
Genes (79): AKT1, ANKRD30A, ARHGEF1, ATF1, BCOR, BCR, CDKN2A, CEND1, CFAP45, CLSTN1, CREB1, CREB3L2, DDIT3, DEFB125, DMD, DMRTB1, EGFR, ERBB2, ERG, ETV1, ETV4, ETV6, EWSR1, EZH2, EZR, FBXO28, FCRLA, FEV, FGFR1, FLI1, FOXO1, FUS, GLI1, GNG7, IGF1, IGFBP3, IQSEC3, IRF4, KIAA0319, KIT, KITLG, LAMB4, MAML3, MCC, MGAT2, MTAP, NANOG, NHSL3, NKX2-2, NR0B1, NR4A3, NTRK3, PATZ1, PAX3, PDGFRB, PHKG1, POU5F1, PTEN, PTK2, RNF122, SHCBP1, SLFN11, SOX2, SOX6, SP3, SRC, STAG1, STAG2, TAF15, TERT, TNFSF10, TP53, UBAP2, UNC80, USP14, VEGFA, WT1, ZNF384, ZNF98

Column: 12920_2018_456_MOESM3_ESM.xlsx-Table_3-Rhabdomyosarcoma
Genes (1432): AAK1, AAMP, AANAT, ABCA10, ABCA12, ABCA5, ABCA6, ABCA8, ABCA9, ABCB10, ABCB11, ACBD3, ACE, ACKR5, ACMSD, ACOX1, ACP1, ACTA1, ACTG1, ACTG2, ACTN2, ACTR1B, ACTR2, ACVR1, ACVR2A, ACYP2, ADA2, ADAM17, ADAMTSL4, ADCY3, ADD2, ADGRD2, ADGRF3, ADIPOR1, ADORA1, ADSS2, AFF3, AFMID, AFTPH, AGAP9, AGBL5, AGT, AHCTF1, AIDA, AIFM3, AKAP1, AKT3, ALK, ALLC, ALYREF, AMER3, AMMECR1L, AMZ2, ANAPC1, ANAPC11, ANGEL2, ANKFN1, ANKRD30BL, ANKRD44, ANKRD53, ANTXR1, ANTXRL, ANXA8, ANXA8L1, ANXA9, APLF, APOB, APOH, APPBP2, ARF1, ARHGAP15, ARHGAP25, ARHGAP9, ARHGDIA, ARHGEF4, ARID4B, ARL16, ARL4D, ARL6IP6, ARL8A, ARMC7, ARNT, ARPC2, ARPC5L, ARSG, ARV1, ARVCF, ASB16, ASB3, ASIC4, ASPRV1, ASPSCR1, ASXL2, ATF3, ATL2, ATOH8, ATP2B4, ATP5PD, ATP6V1B1, ATP6V1C2, ATP6V1E1, ATP6V1E2, ATXN7L3, AVPR1B, AXIN2, B3GALNT2, B3GALT1, B3GNT2, BABAM2, BAHCC1, BAIAP2, BARD1, BATF3, BAZ2B, BBS5, BCAS3, BCL11A, BCL2L11, BCL2L13, BCOR, BCS1L, BID, BIN1, BIRC5, BIRC6, BMP10, BNIPL, BOLA3, BPNT1, BPTF, BRIP1, BROX, BTBD17, BTG2, BUB1, BUB1B, C1D, C1QL2, C1QTNF1, C2CD4D, C4BPA, C4BPB, CA10, CA4, CACNA1S, CACNG1, CACNG4, CACNG5, CALM2, CAMK1G, CAMSAP2, CANT1, CAPG, CAPN13, CAPN2, CAPN8, CAPN9, CARD14, CASKIN2, CBX2, CBX4, CBX8, CCDC116, CCDC121, CCDC137, CCDC138, CCDC148, CCDC40, CCDC47, CCDC57, CCDC74A, CCDC74B, CCDC85A, CCDC93, CCL3L1, CCL3L3, CCL4L1, CCL4L2, CCND1, CCND2, CCNT2, CCT2, CCT7, CD207, CD300A, CD300C, CD300E, CD300LB, CD300LD, CD300LF, CD300LG, CD302, CD34, CD46, CD55, CD7, CD79B, CDC42BPA, CDC42EP3, CDC42EP4, CDC42SE1, CDC45, CDK18, CDK3, CDK4, CDKN2A, CDKN2B, CDR2L, CEBPZ, CECR2, CELF3, CENPA, CENPF, CENPO, CEP112, CEP170, CEP68, CEP95, CERS2, CERS6, CFAP221, CGN, CGREF1, CHAC2, CHCHD5, CHI3L1, CHIT1, CHL1, CHML, CHMP6, CHPF, CHRM3, CHST10, CKAP2L, CLDN5, CLEC4F, CLIP4, CLTC, CLTCL1, CMPK2, CNGA3, CNIH3, CNIH4, CNOT9, CNRIP1, CNST, CNTN2, COBLL1, COG1, COG2, COIL, COLEC11, COMMD1, COMT, COQ8A, COX11, COX20, COX5B, COX7A2L, COXFA4L2, CPSF3, CPSF4L, CPSF6, CR1, CR1L, CR2, CREG2, CRIM1, CRKL, CSH1, CSH2, CSHL1, CSNK1D, CSRNP3, CSRP1, CTNNA2, CTNNB1, CTSE, CTSK, CTSS, CUEDC1, CXCR4, CYB561, CYB5R1, CYGB, CYP1B1, CYP26B1, CYP27A1, CYP27C1, CYRIA, CYS1, CYTH1, CYTIP, DAPL1, DARS1, DCAF17, DCAF5, DCAF7, DCTN2, DCXR, DDIT3, DDX1, DDX18, DDX42, DDX5, DDX59, DEGS1, DENND1A, DES, DESI2, DGCR2, DGCR6, DGCR6L, DGCR8, DGKE, DGUOK, DHRS9, DHX40, DHX8, DISC1, DISP1, DNAAF10, DNAH14, DNAH17, DNAH6, DNAH7, DNAI2, DNAJC27, DNMT3A, DNPEP, DPP10, DPP4, DRC4, DRC8, DSTYK, DTL, DTNB, DUS1L, DUSP10, DUSP3, DYNC1I2, DYNC2LI1, DYNLL2, DYRK3, DYSF, ECM1, EDAR, EDARADD, EFCAB3, EFEMP1, EFR3B, EGLN1, EGR4, EHBP1, EHD3, EIF2AK2, EIF2AK3, EIF2D, EIF4A3, EIPR1, ELF3, ELK4, ELMOD3, EMILIN1, EML4, EML6, EMX1, EN1, ENAH, ENDOV, ENGASE, ENPP7, ENSA, EPAS1, EPC2, EPCAM, EPHX1, EPRS1, EPX, ERCC3, ERLEC1, ERMN, ERN1, ERO1B, ESRRG, ESS2, ETAA1, ETNK2, ETV4, EVA1A, EVPL, EXO1, EXOC6B, EXOC7, EXOC8, FABP1, FADS6, FAHD2A, FAM161A, FAM171A2, FAM177B, FAM178B, FAM20A, FAM25C, FAM25G, FAM89A, FANCL, FAP, FARSB, FASN, FASTKD1, FBF1, FBXO11, FBXO28, FBXO41, FBXO48, FBXW7, FCAMR, FCMR, FCRLA, FDXR, FER1L5, FEZ2, FGFR4, FH, FHL2, FIGLA, FIGN, FLVCR1, FMN2, FMNL2, FMOD, FN1, FN3K, FN3KRP, FOSL2, FOXJ1, FOXK2, FOXM1, FOXN2, FOXO1, FRS2, FSCN2, FSHR, FTSJ3, FZD2, G0S2, G6PC3, GAA, GAB4, GABPB2, GAD1, GALK1, GALM, GALNT13, GALNT14, GALNT2, GALNT3, GALNT5, GALR2, GARIN4, GCA, GCG, GCGR, GCKR, GDF2, GDF7, GDPD1, GEN1, GFPT1, GGA3, GGCX, GGPS1, GGTLC2, GH1, GH2, GJC2, GLI1, GLI2, GMPPA, GNA13, GNB1L, GNG4, GNLY, GNPAT, GOLGA1, GOLPH3L, GOLT1A, GORASP2, GP1BB, GPATCH11, GPATCH2, GPATCH8, GPBAR1, GPC5, GPD2, GPN1, GPR137B, GPR142, GPR17, GPR25, GPR37L1, GPR39, GPR45, GPR75, GPRC5C, GPS1, GRB14, GRB2, GREB1, GREM2, GRHL1, GRIN2C, GRN, GSC2, GTF2A1L, GUK1, GYPC, H2AC25, H2BC26, H3-3A, H3-3B, H3-4, HADHA, HAT1, HDAC5, HDHD5, HEATR1, HEATR5B, HEATR6, HECW2, HELZ, HES5, HEXD, HGS, HHAT, HHIPL2, HIC2, HIRA, HK2, HLF, HLX, HNMT, HNRNPLL, HNRNPU, HORMAD1, HRAS, HS1BP3, HS6ST1, HSD11B1, HSF5, IAH1, IARS2, IBA57, ICAM2, IFIH1, IGF1R, IGFN1, IGSF21, IKBKE, IL10, IL17RA, IL19, IL20, IL24, IMMT, INHA, INHBB, INHBC, INHBE, INPP4A, INSIG2, INTS2, INTS7, IPO9, IRF2BP2, IRF6, IRS2, ITGA2B, ITGA6, ITGB1BP1, ITGB4, ITPKB, ITSN2, IWS1, JMJD4, JMJD6, JPT1, KCMF1, KCNF1, KCNG3, KCNH1, KCNH6, KCNH7, KCNIP3, KCNJ16, KCNJ2, KCNJ3, KCNK1, KCNK12, KCNK2, KCNK3, KCNS3, KCTD2, KCTD3, KDM5B, KHK, KIDINS220, KIF14, KIF19, KIF21B, KIF26B, KIF2B, KIF3C, KIF5A, KIF5C, KISS1, KLF11, KLHDC7A, KLHDC8A, KLHL12, KLHL22, KLHL23, KLHL29, KLHL41, KMO, KPNA2, KRAS, KYNU, LAD1, LAMB3, LAPTM4A, LAX1, LBH, LBR, LCLAT1, LCT, LEFTY1, LEFTY2, LEMD1, LGALS3BP, LGALS8, LGR6, LHX2, LIMD2, LIMS2, LIN9, LINGO4, LLGL2, LMAN2L, LMOD1, LMTK1, LONRF2, LPGAT1, LPIN1, LPO, LRATD1, LRP1, LRP1B, LRP2, LRPPRC, LRRC10, LRRC37A3, LRRC45, LRRN2, LRRTM1, LRRTM4, LSM12, LTBP1, LY75, LY75-CD302, LYPD1, LYPD6, LYPLAL1, LYSMD1, LYST, LYZ, LZTR1, MAFG, MAL, MAP10, MAP1LC3C, MAP2K6, MAP3K19, MAP3K2, MAP3K3, MAP4K3, MAP4K4, MAPK1, MAPKAPK2, MAPRE3, MARCHF1, MARCHF10, MARCHF2, MARCHF4, MARCO, MARK1, MAT2A, MATN3, MBD5, MBD6, MBTD1, MCFD2, MCL1, MCM6, MCRIP1, MDM2, MDM4, MED13, MED15, MEIS1, MEOX1, METAP1D, METRNL, METTL23, METTL2A, MFSD11, MGAT4A, MGAT5, MGAT5B, MIA3, MICAL3, MIF4GD, MILR1, MINDY1, MIXL1, MKS1, MLLT11, MMADHC, MMD, MMEL1, MORN1, MPO, MPP2, MPP3, MRC2, MREG, MRGPRX1, MRPL12, MRPL19, MRPL33, MRPL35, MRPL38, MRPL40, MRPL55, MRPL58, MRPL9, MRPS23, MRPS7, MRPS9, MSGN1, MSH2, MSH6, MSI2, MTA3, MTHFD2, MTMR4, MTR, MXRA7, MYADML2, MYBPH, MYCN, MYO15B, MYO19, MYO1A, MYO3B, MYO7B, MYOG, MYT1L, MZT2A, MZT2B, NAB2, NACA2, NAGK, NAGS, NARF, NAT9, NAV1, NBAS, NCK2, NCKAP5, NEB, NEK2, NEK6, NEMP1, NENF, NF1, NFASC, NFU1, NHERF1, NID1, NLRP3, NMI, NMS, NOG, NOL10, NOL11, NOTO, NOTUM, NPAS2, NPB, NPLOC4, NPTX1, NR4A2, NR5A1, NR5A2, NR6A1, NRAS, NRXN1, NSL1, NT5C, NT5C1B, NT5C1B-RDH14, NTPCR, NTSR2, NUAK2, NUCKS1, NUP133, NUP85, NVL, NXPH2, NXPH4, OAZ3, OBSCN, OBSL1, ODC1, OLFML2A, OPN3, OPTC, OR11L1, OR13G1, OR14A16, OR1C1, OR2AK2, OR2B11, OR2C3, OR2G2, OR2G3, OR2L13, OR2L2, OR2L3, OR2L8, OR2M2, OR2M3, OR2M5, OR2T8, OR2W3, OR4D1, OR4D2, OR6F1, OSR1, OST4, OTOF, OTOP2, OTOP3, OTX1, OXER1, P2RX6, P4HB, PACC1, PANK4, PAPOLG, PARP1, PAX3, PAX7, PCBP1, PCNX2, PCTP, PCYOX1, PCYT2, PDCL3, PDE6G, PDIA6, PDK1, PECAM1, PECR, PEX10, PEX13, PEX26, PFKFB2, PFN4, PGBD5, PGS1, PHLDA3, PHOSPHO2, PI4KA, PI4KB, PIGR, PIK3C2B, PIK3CA, PIP5K1A, PITPNC1, PKDCC, PKP1, PKP4, PLA2R1, PLB1, PLCD4, PLCH2, PLD5, PLEK, PLEKHA6, PLEKHH2, PLGLB2, PLXNA2, PM20D1, PNKD, PNPT1, POGZ, POLE4, POLG2, POLR1A, POLR1B, POLR2D, POMC, POTEF, POU3F3, PPFIA4, PPIG, PPIL2, PPM1D, PPM1E, PPM1F, PPP1CB, PPP1R12B, PPP1R15B, PPP1R21, PPP1R27, PPP2R5A, PPP4R3B, PPY, PRAME, PRCD, PRELP, PREX1, PRKAG3, PRKAR1A, PRKCA, PRKCE, PRKCZ, PRKD3, PROC, PRODH, PROKR1, PROM2, PROX1, PRPF40A, PRPSAP1, PRR11, PRSS38, PRUNE1, PSEN2, PSMB4, PSMB7, PSMC5, PSMD12, PSMD14, PSMD4, PSME4, PTCD3, PTPN14, PTPN18, PTPN4, PTPN7, PTPRG, PTRH2, PUM2, PUS10, PVALEF, PXDN, PYCR1, PYCR2, PYY, QPCT, QRICH2, QTGAL, QTMAN, R3HDM1, R3HDM2, RAB10, RAB11FIP5, RAB1A, RAB29, RAB37, RAB3GAP1, RAB3GAP2, RAB40B, RAB4A, RAB6C, RABIF, RAC3, RAD51C, RALB, RANBP1, RANBP2, RAPGEF4, RASGRP3, RASSF5, RBBP5, RBFOX3, RBKS, RBM34, RBM43, RBP3, RCOR3, RD3, RECQL5, REL, REN, RER1, RETSAT, RFNG, RFX5, RFX8, RGPD8, RGS7, RGS9, RHBDF2, RHOB, RHOU, RIF1, RIIAD1, RIMBP3, RIMBP3B, RIMBP3C, RMDN2, RNASEH1, RND3, RNF144A, RNF149, RNF157, RNF181, RNF187, RNF213, RNF25, RNF43, RNFT1, RNPEP, RORC, RPIA, RPL31, RPL35, RPL37A, RPL38, RPRD2, RPRM, RPS6KB1, RPS6KC1, RPS7, RPTN, RPTOR, RRM2, RRP15, RTN4, RTN4R, RUFY4, RUMY1, RUNDC3A, RYR2, S100A10, S100A11, SANBR, SAP130, SAP30BP, SCARF2, SCCPDH, SCN4A, SCNM1, SCPEP1, SCTR, SDC1, SDCCAG8, SDF2L1, SDK1, SDK2, SEC14L1, SECTM1, SELENBP1, SELENOI, SEMA4C, SEMA4F, SEMA6C, SEPTIN10, SEPTIN4, SEPTIN5, SEPTIN9, SERPIND1, SERTAD2, SERTAD4, SETDB1, SFT2D3, SFTPB, SFXN5, SGPP2, SGSH, SH2D6, SH3RF3, SH3YL1, SHISA4, SHMT2, SIPA1L2, SIRT7, SKA2, SKI, SLC11A1, SLC16A3, SLC16A5, SLC16A6, SLC1A4, SLC20A1, SLC25A1, SLC25A10, SLC25A12, SLC25A18, SLC25A19, SLC25A39, SLC26A11, SLC26A9, SLC30A1, SLC30A10, SLC35F3, SLC35F5, SLC38A10, SLC38A11, SLC38A12, SLC39A11, SLC41A1, SLC45A3, SLC4A1, SLC4A10, SLC4A1AP, SLC4A3, SLC4A5, SLC5A7, SLC60A1, SLC67A2, SLC7A4, SLC8A1, SLC9A2, SMARCAL1, SMARCD2, SMC6, SMG8, SMPD4, SMURF2, SMYD1, SMYD2, SMYD3, SMYD5, SNAP29, SNAP47, SNRPE, SNRPG, SNTG2, SNX27, SOCS3, SOCS5, SOST, SOWAHC, SOX11, SOX13, SOX9, SP5, SPAG16, SPATA17, SPDYA, SPEG, SPHK1, SPR, SPRED2, SRD5A2, SRGAP2, SRP68, SRP9, SRSF1, SRSF2, SSB, SSTR2, ST3GAL5, ST6GAL2, ST6GALNAC1, ST6GALNAC2, STAC3, STAMBP, STAT6, STEAP3, STK11IP, STK17B, STK36, STK39, STON1, STON1-GTF2A1L, STRADA, STRN, STXBP4, SUCLG1, SULT6B1, SUMO2, SUPT4H1, SUPT7L, SUSD4, SYNGR2, SYT14, SYT2, TAC3, TACO1, TACR1, TAF1A, TAF1B, TAF5L, TANC1, TANC2, TANK, TARBP1, TARP, TARS2, TATDN3, TBC1D16, TBC1D3B, TBC1D3C, TBC1D3G, TBC1D3H, TBC1D8, TBCD, TBCE, TBR1, TBX1, TBX2, TBX4, TCF7L1, TCHH, TCHHL1, TDRKH, TEKT4, TEN1, TET3, TEX14, TEX19, TEX2, TEX261, TFB2M, TFCP2L1, TGFB2, TGOLN2, THADA, THAP7, THEM4, THEM5, THNSL2, THSD7B, THUMPD2, TIMCC, TIMM17A, TIMP2, TIPE2, TK1, TLK1, TLK2, TLR5, TMBIM1, TMC6, TMC8, TMCC2, TMEM100, TMEM101, TMEM121B, TMEM131, TMEM150A, TMEM163, TMEM169, TMEM17, TMEM177, TMEM178A, TMEM18, TMEM182, TMEM183A, TMEM185B, TMEM191B, TMEM191C, TMEM198, TMEM214, TMEM235, TMEM37, TMEM63A, TMEM81, TMEM9, TMEM94, TMOD4, TMSB10, TMUB2, TNF, TNFAIP6, TNFAIP8L2-SCNM1, TNFRSF14, TNNI1, TNNT2, TNRC6C, TNS1, TOGARAM2, TOM1L1, TOMM20, TOP3B, TP53, TP53BP2, TPO, TRAF3IP3, TRAF5, TRAPPC12, TRIB2, TRIM11, TRIM17, TRIM25, TRIM37, TRIM47, TRIM58, TRIM65, TRIM67, TRMT2A, TRMT61B, TSEN54, TSNAX, TSPAN10, TSPOAP1, TSSK2, TTC13, TTC27, TTC7A, TTL, TTLL4, TTYH2, TUBA3D, TUBA3E, TUBA8, TUBD1, TUFT1, TXNRD2, UBALD2, UBE2L3, UBE2O, UBE2T, UBR3, UBTF, UBXN4, UFD1, UGGT1, UNC13D, UNC50, UNK, UPP2, URB2, USH1G, USH2A, USP18, USP32, USP34, USP36, USP37, USP39, UTP18, UTP25, UTS2R, UXS1, VAMP5, VAMP8, VASH2, VAX2, VCF1, VEZF1, VIL1, VIT, VMA22, VMP1, VN1R5, VPREB1, VPS72, VRK2, VSNL1, VWA3B, VWC2L, WASHC2A, WBP2, WDR26, WDR33, WDR38, WDR43, WDR45B, WDR64, WDSUB1, WIPI1, WNT3A, WNT6, WNT9A, XDH, XIRP2, XKR3, XPO1, XRCC5, YDJC, YEATS4, YIPF4, YOD1, YPEL1, YPEL2, YPEL5, YWHAQ, ZACN, ZAP70, ZBED6, ZBTB18, ZBTB39, ZC3H11A, ZDHHC8, ZEB2, ZFP36L2, ZNF124, ZNF142, ZNF280A, ZNF280B, ZNF281, ZNF488, ZNF496, ZNF512, ZNF669, ZNF670, ZNF678, ZNF687, ZNF695, ZNF74, ZNF750, ZNHIT3, ZP4, ZRANB3

Column: 12920_2018_Article_456.nxml--RMS_frequency
Caption: Based on extensive literature review of all three sarcomas [2–22], [https://www.ncbi.nlm.nih.gov/sites/GDSbrowser/], [2**3**]  CNVs (amplifications and/or deletions) frequently found in the 63 genes that serve as prognostic biomarkers for pediatric sarcomas (OS, RMS, and ESFTS)GeneEGFRaGLI1PAX3EZH2aMYCLRRC6MTSS1MKRN3ST3GAL4TPM1IL18TRIM21ACTA2ODF1SQLERAD21TRPS1PMP2TMEM65SELLSNRPA1MAPK1aIGF1RKIF7CD163MAPK8IP3NUDT13P4HA1TSPAN14CFL1ALG2PRKAB2ITGALPEX1PRKCDaTHAP2AP2A1ITGAMKINMDM2IGF2aB3GAT1PYGMRELAPSMD6NOTCH2ETV6PDGFRBaIGFBP3ETV1CREB3L2ETV4ANKRD30AKITaIGF1aERGNFATC2FLI1STAG2BCORTAF15KIAA0319ATF1
Genes (63): ACTA2, ALG2, ANKRD30A, AP2A1, ATF1, B3GAT1, BCOR, CD163, CFL1, CREB3L2, DNAAF11, EGFR, ERG, ETV1, ETV4, ETV6, EZH2, FLI1, GLI1, IGF1, IGF1R, IGF2, IGFBP3, IL18, ITGAL, ITGAM, KIAA0319, KIF7, KIN, KIT, MAPK1, MAPK8IP3, MDM2, MKRN3, MTSS1, MYC, NFATC2, NOTCH2, NUDT13, ODF1, P4HA1, PAX3, PDGFRB, PEX1, PMP2, PRKAB2, PRKCD, PSMD6, PYGM, RAD21, RELA, SELL, SNRPA1, SQLE, ST3GAL4, STAG2, TAF15, THAP2, TMEM65, TPM1, TRIM21, TRPS1, TSPAN14
